Paper: PMC12682067
Source: Rummagene, which extracts columns of genes from supplementary tables. Genes are given as human symbols even where the study used another organism, and not in the table's order.

Column: uhaf232.nxml-Table_2-Chr
Genes (7): C2, C3, C4A, C5, C6, C7, C9
